Paper: PMC8523992
Source: Rummagene, which extracts columns of genes from supplementary tables. Genes are given as human symbols even where the study used another organism, and not in the table's order.

Column: fimmu-12-762564.nxml--Gene
Caption: the central nervous system (CNS), glycine is transported into cells by neutral-amino-acid transporters (NAATs, **Table 1**)  Neutral-amino-acid transporters which transport glycineSLC38A1SLC38A2SLC38A4SLC6A9SLC6A5SLC7A10SLC36A1SLC36A2
Genes (8): SLC36A1 SLC36A2 SLC38A1 SLC38A2 SLC38A4 SLC6A5 SLC6A9 SLC7A10
